Paper: PMC12562750
Source: Rummagene, which extracts columns of genes from supplementary tables. Genes are given as human symbols even where the study used another organism, and not in the table's order.

Column: genes-16-01228.nxml-Table_1-Gene
Genes (36): COL3A1, TNNC1, MYBPC3, DES, APOB, RBM20, SCN5A, PCSK9, KCNH2, TMEM43, TRDN, MYH11, PKP2, TGFBR2, DSP, TTN, RYR2, ACTA2, MYH7, DSG2, TGFBR1, DSC2, FBN1, MYL3, PRKAG2, TPM1, LDLR, TNNT2, SMAD3, MYL2, ACTC1, BAG3, FLNC, CASQ2, KCNQ1, LMNA

Column: genes-16-01228.nxml-Table_2-Gen
Genes (5): MYBPC3, TTN, MYL2, LDLR, KCNQ1
